Paper: PMC8403425
Gene lists read by software from the paper's tables and supplementary files (Rummagene). Names were converted to human gene symbols, whatever the organism studied; row order is not kept.

Column: 12862_2021_1888_MOESM4_ESM.xlsx-Sheet1-Unnamed_1
Caption: taxa, we initially constructed a dataset by combining the captured coding sequences of our **4**  Additional file 4: Table S4. Positively selected genes identified by branch model based on the core landbird dataset
Genes (8): AKT1, SLC24A2, SI, FKBP14, PDE1C, CNGB3, SLC24A1, CALHM5

Column: 12862_2021_1888_MOESM1_ESM.xls-Sheet1-Table_S1_Gene_list_used_in_this_study
Caption: beak shape, taste transduction, and carbohydrate, protein and fat digestion and absorption (Additional file **1**)  Additional file 1: Table S1. Gene list used in this study
Genes (95): EDNRB, OSBPL2, CRYM, MYO15A, MAGI1, MYH9, USH2A, CHRNA10, GAPDH, WNT8A, ENTREP1, SLC17A8, USH1G, TMIE, EPS8, TRPA1, FANCC, RPGR, CLRN1, MYO6, KCNE1, GJB2, VEZT, RDX, CLIC5, CDH23, FOXP2, MYO1C, FSCN2, ADGRV1, DIABLO, PLS1, LHFPL5, MYO7A, GRHL2, GJB3, ANO10, DIAPH3, SLC9A9, ADAMTSL1, TJP2, CCDC50, GIPC3, ESPN, KCNQ4, ACTB, FBP1, COCH, SLC12A2, WFS1, TRIOBP, TNC, SMPX, TBC1D24, PTCH1, OTOG, USH1C, KIT, CLDN14, FKBP14, HOMER2, TECTA, NOX3, OTOF, MYO3A, COL11A2, TMC1, MYO1A, STRC, OTOGL, BMP7, PRPS1, PLS3, HIGD1A, IGF1, GSDME, ATP2B2, COL4A6, OTOS, TECTB, TMC2, SLC9A6, SIX1, PTPRQ, FOS, SLC2A5, EYA4, MITF, TWF2, AP1S2, SLC26A5, COL4A5, ACTG1, PCDH15, GRXCR1

Column: 12862_2021_1888_MOESM1_ESM.xls-Sheet1-Unnamed_1
Caption: beak shape, taste transduction, and carbohydrate, protein and fat digestion and absorption (Additional file **1**)  Additional file 1: Table S1. Gene list used in this study
Genes (24): SRPX2, GATM, SETBP1, FOXP1, TRAPPC3L, KIAA0319, FOXP2, ATP2C2, ZUP1, CNTNAP2, ERC1, CALHM5, DCDC2, CMIP, CALHM4, NAGPA, DNAAF4, RWDD1, FAM162B, GNPTAB, ROBO1, GNPTG, CALHM6, MAST1

Column: 12862_2021_1888_MOESM1_ESM.xls-Sheet1-Unnamed_2
Caption: beak shape, taste transduction, and carbohydrate, protein and fat digestion and absorption (Additional file **1**)  Additional file 1: Table S1. Gene list used in this study
Genes (43): PDE1B, PRKACB, PDE1A, GABBR2, HTR1F, CACNA1C, SCNN1B, CHRM3, SCNN1G, HCN4, P2RY4, GABRA5, ASIC2, GNB3, CACNA1A, ADCY8, GABRA1, P2RX3, CALHM1, ADCY6, GABRA3, GRM4, SCN2A, GABRA2, ENTPD2, P2RY1, TRPM5, PLCB2, PDE1C, GABRA6, GNAT3, GRM1, GNG13, KCNK5, HTR1D, GABRA4, SCNN1A, HTR1B, GABBR1, PKD2L1, ITPR3, HTR1A, HTR1E

Column: 12862_2021_1888_MOESM1_ESM.xls-Sheet1-Unnamed_3
Caption: beak shape, taste transduction, and carbohydrate, protein and fat digestion and absorption (Additional file **1**)  Additional file 1: Table S1. Gene list used in this study
Genes (30): PIK3R3, AKT1, HK1, ATP1A2, PRKCB, G6PC2, ATP1B2, HK2, SI, PIK3CB, HKDC1, PIK3R1, CACNA1D, PIK3CA, SLC5A1, SLC2A5, G6PC1, ATP1A1, SLC37A4, HK3, ATP1B3, FXYD2, AKT2, PIK3CD, ATP1B4, G6PC3, PIK3R2, LCT, SLC2A2, AKT3

Column: 12862_2021_1888_MOESM1_ESM.xls-Sheet1-Unnamed_4
Caption: beak shape, taste transduction, and carbohydrate, protein and fat digestion and absorption (Additional file **1**)  Additional file 1: Table S1. Gene list used in this study
Genes (30): PGA5, KCNE3, SLC6A19, PRSS3, SLC8A1, CTRB1, MEP1A, KCNQ1, MME, SLC15A1, KCNJ13, DPP4, SLC16A10, PRCP, SLC9A3, XPNPEP2, SLC8A3, SLC3A1, CTRL, KCNK5, CELA3B, CPB2, SLC38A2, MEP1B, SLC36A1, SLC7A9, CPB1, SLC8A2, ACE2, SLC1A1

Column: 12862_2021_1888_MOESM1_ESM.xls-Sheet1-Unnamed_5
Caption: beak shape, taste transduction, and carbohydrate, protein and fat digestion and absorption (Additional file **1**)  Additional file 1: Table S1. Gene list used in this study
Genes (30): SLC27A4, CEL, ACAT2, ABCA1, FABP2, PNLIPRP1, DGAT2, MTTP, CD36, ABCG5, APOA4, DGAT1, PLA2G12B, APOA1, NPC1L1, SCARB1, FABP1, AGPAT1, PLA2G1B, MOGAT2, ABCG8, APOB, CLPS, PLA2G3, PLA2G12A, GOT2, PLA2G10, AGPAT2, PLA2G2E, PLA2G2A

Column: 12862_2021_1888_MOESM1_ESM.xls-Sheet1-Unnamed_6
Caption: beak shape, taste transduction, and carbohydrate, protein and fat digestion and absorption (Additional file **1**)  Additional file 1: Table S1. Gene list used in this study
Genes (30): GNGT2, PDE6B, RGS9, GUCA1A, PDE6H, GNAT1, RCVRN, GRK1, CNGA1, SLC24A1, GUCY2F, GNB3, RGS9BP, RHAG, GRK7, GNB5, GUCA1C, ARR3, SLC24A2, CNGB3, CNGB1, PDE6G, GNB1, PDE6C, EFHD1, GUCY2D, GUCA1B, GNAT2, SAG, CNGA3

Column: 12862_2021_1888_MOESM1_ESM.xls-Sheet1-Unnamed_7
Caption: beak shape, taste transduction, and carbohydrate, protein and fat digestion and absorption (Additional file **1**)  Additional file 1: Table S1. Gene list used in this study
Genes (15): P2RX3, KCNK2, TRPC5, TRPA1, TRPV4, TRPV1, TRPV3, ASIC1, KCNK10, TRPV2, TRPM5, TRPM3, ASIC3, TRPM2, TRPM8

Column: 12862_2021_1888_MOESM1_ESM.xls-Sheet1-Unnamed_8
Caption: beak shape, taste transduction, and carbohydrate, protein and fat digestion and absorption (Additional file **1**)  Additional file 1: Table S1. Gene list used in this study
Genes (15): CALM1, DKK3, FGF10, DKK2, ALX1, FGF8, TGFB3, BMP2, CTNNB1, FZD1, BMP4, TGFBR2, HMGA2, SHH, TGFB2

Column: 12862_2021_1888_MOESM5_ESM.xlsx-Sheet1-Table_S5_Positively_selected_genes_identified_by_branch-site_model_based_on_the_core_landbird_dataset
Caption: of the 33 genes involved in the phototransduction pathway (Fig. 2, Additional files 4, **5**)  Additional file 5: Table S5. Positively selected genes identified by branch-site model based on the core landbird dataset
Genes (59): G6PC3, PTPRQ, SCNN1A, CEL, MEP1B, TNC, P2RY1, APOB, CRYM, ROBO1, PRPS1, RDX, TRPM2, RCVRN, GNAT2, GAPDH, SLC8A2, ATP2B2, WNT8A, SLC17A8, COL4A6, SLC3A1, XPNPEP2, GABRA5, TRPA1, NLRP3, KCNQ1, CTRL, PIK3R3, FOXP2, PIK3R1, CALHM5, GRK1, SLC9A9, SLC24A2, USH2A, DCDC2, APOA4, TRPV4, HK3, AKT1, ENTPD2, GUCA1C, HKDC1, TMC1, PDE1C, SLC27A4, EFHD1, ARR3, DPP4, DKK3, GABRA1, MAST1, PRKCB, MYO7A, GNB3, CELA3B, COL4A5, LCT

Column: 12862_2021_1888_MOESM11_ESM.xlsx-Sheet1-Unnamed_1
Caption: well as along other branches of interest (branches A-N) (Fig. 3, Additional files 10, **11**)  Additional file 11: Table S11. Positively selected genes identified by branch site model based on the whole avian dataset
Genes (20): CPA2, PLA2G2E, APOB, SLC15A1, CLPS, G6PC2, CTRL, PRCP, ABCA1, APOA4, CELA3B, AGPAT1, MME, HK3, CPB1, MEP1B, ABCG5, FABP1, XPNPEP2, G6PC3

Column: 12862_2021_1888_MOESM6_ESM.xlsx-Sheet1-Unnamed_1
Caption: and SLC27A4 along the branch (branch D) leading to owls (Additional files 4, 5, **6**)  Additional file 6: Table S6 Function description of digestive system-related genes under adaptive evolution. Function description of genes is referred to NCBI Gene and/or OMIM and Kyoto Encyclopedia of Genes and Genomes (KEGG)
Genes (41): LCT, HK3, ABCG5, ABCA1, AGPAT2, ACAT2, APOA1, DPP4, CEL, PIK3CD, G6PC3, SLC9A3, AGPAT1, SLC3A1, CD36, CLPS, CPA2, MEP1A, HKDC1, SLC15A1, PRKCB, FABP1, SI, CPB2, APOA4, MME, CELA3B, CPB1, SLC8A3, APOB, PIK3R3, CTRL, PLA2G2E, MEP1B, KCNQ1, XPNPEP2, SLC27A4, PRCP, G6PC2, SLC8A2, PIK3R1

Column: 12862_2021_1888_MOESM6_ESM.xlsx-Sheet2-ABCA1
Genes (41): CELA3B, CD36, SI, FABP1, CLPS, SLC15A1, CTRL, APOA4, SLC3A1, ABCG5, SLC8A2, CPB1, MEP1A, AGPAT1, PRKCB, HK3, CPA2, PIK3CD, PLA2G2E, KCNQ1, PRCP, DPP4, XPNPEP2, G6PC3, PIK3R1, CPB2, GABRA1, CEL, AGPAT2, APOA1, MME, LCT, ACAT2, SLC9A3, G6PC2, SLC27A4, APOB, HKDC1, SLC8A3, MEP1B, PIK3R3

Column: 12862_2021_1888_MOESM6_ESM.xlsx-Sheet2-AKT1
Genes (8): GABRA1, SLC3A1, SLC27A4, KCNQ1, PIK3R3, SLC8A2, DPP4, HKDC1

Column: 12862_2021_1888_MOESM3_ESM.xlsx-Sheet1-Table_S3_Gene_sequences_cited_from_GenBank
Caption: combining the captured coding sequences of our 46 taxa with the sequence data of **3**  Additional file 3: Table S3. Gene sequences cited from GenBank
Genes (284): GNB5, ACE2, PIK3CB, ERC1, CLRN1, TRPC5, TRAPPC3L, CELA3B, GRM4, PRKACB, GRM1, STRC, ASIC3, GAPDH, CALHM1, RCVRN, SLC6A19, BMP2, CPB1, SLC24A2, GABRA5, HKDC1, GRXCR1, SLC2A2, KCNK2, PNLIPRP1, SLC9A9, PLCB2, GNB3, TMIE, PRCP, SLC7A9, P2RY4, PDE6B, TECTB, MYO7A, IGF1, CNGB1, OSBPL2, NPC1L1, AKT2, OTOGL, GABBR2, G6PC3, PIK3R3, FBP1, SLC16A10, FGF10, PIK3R1, FOS, PLS1, SLC5A1, KCNQ1, GABRA2, CALM1, GNAT3, GRK1, HK1, FGF8, P2RY1, OTOG, ITPR3, HOMER2, USH2A, GNAT1, SCNN1B, HTR1B, PLA2G1B, APOA4, PLA2G2E, PTCH1, ABCG5, KCNJ13, KIAA0319, NAGPA, PIK3CA, GRK7, KCNK10, USH1C, ATP2B2, MME, PDE1C, KCNQ4, CALHM5, SLC36A1, CPB2, ARR3, USH1G, FOXP2, GNPTG, VEZT, LHFPL5, KCNK5, ASIC1, ABCA1, RDX, TRPM8, MYO1C, FABP2, SLC2A5, PRKCB, HTR1A, G6PC2, TRPV4, HTR1E, COCH, PCDH15, ATP1A1, WNT8A, SLC3A1, PLA2G2A, TMC1, DIAPH3, PIK3R2, COL4A5, APOA1, CHRNA10, PKD2L1, CRYM, ATP1A2, RPGR, TGFB3, KCNE1, BMP4, PDE1A, EPS8, XPNPEP2, MYO6, BMP7, GUCA1A, CLPS, PDE6C, HMGA2, FANCC, ACTB, ATP1B4, GUCA1B, MOGAT2, SLC26A5, ADCY8, CACNA1C, ACTG1, CACNA1D, EFHD1, APOB, HTR1D, PTPRQ, HCN4, DGAT2, SLC8A1, PLA2G12A, RHO, MYH9, GUCY2F, GIPC3, TRPM2, MAGI1, DPP4, CDH23, CTRB1, TWF2, MYO3A, FZD1, HK2, RWDD1, GNPTAB, TRPV2, SAG, SCARB1, ACAT2, CLIC5, GNAT2, CEL, RGS9BP, SLC8A3, GRHL2, KIT, SI, SCNN1A, SCNN1G, GUCA1C, CNTNAP2, DKK3, GABRA1, DCDC2, PRPS1, GABRA4, CNGA1, MAST1, GNB1, NLRP3, ABCG8, GATM, SIX1, SLC17A8, SRPX2, SETBP1, OTOF, PGA5, GJB2, PLA2G10, TBC1D24, RGS9, PLS3, SLC9A6, ANO10, ATP2C2, PLA2G12B, WFS1, TRPA1, SLC27A4, HTR1F, PDE1B, CD36, CALHM4, GJB3, FKBP14, SLC38A2, CTRL, AGPAT2, ALX1, HIGD1A, LCT, HK3, SHH, GSDME, TGFBR2, TRIOBP, EYA4, NOX3, ENTPD2, AP1S2, GABRA3, MEP1A, FOXP1, CHRM3, GABRA6, ASIC2, SLC8A2, ZUP1, GOT2, CNGA3, SLC37A4, PRSS3, SMPX, DKK2, CLDN14, CTNNB1, DNAAF4, TRPM5, CACNA1A, TMC2, G6PC1, TRPM3, COL11A2, OTOS, TECTA, SLC12A2, FAM162B, TNC, EDNRB, SLC9A3, FABP1, ROBO1, AKT1, DIABLO, MEP1B, FSCN2, PIK3CD, TRPV1, TGFB2, MITF, PDE6G, ADCY6, SLC24A1, CCDC50, CMIP, SCN2A, ATP1B3, SLC1A1, CNGB3, COL4A6, MTTP, TJP2
